Paper: PMC6547541 (part 3 of 20)
Source: Rummagene, which extracts columns of genes from supplementary tables. Genes are given as human symbols even where the study used another organism, and not in the table's order.

Column: 13059_2019_1713_MOESM2_ESM.xlsx-PageRank_DN-Unnamed_16
Caption: regulatory changes that are invisible to current analytical approaches. Thus, we generated healthy and T**2**  MSigDB enrichments for gene sets with altered centrality. (XLSX 14300 kb)
Genes (407): SALL2, SATB1, SF3B4, P2RY1, INPPL1, ITGA6, TARS2, ZNF664, PLA2G1B, VTN, SMO, CDC34, PIWIL2, RBM14, LEFTY1, CCNH, TFE3, NUP85, GTF3C1, BCL6B, TRIM62, SRCAP, DAPK3, TCEAL4, SMAD1, ELAVL1, MICAL2, NPNT, TP53INP1, PTPN22, CSDC2, MED1, PATZ1, RPS6KB2, SSB, RPL39, HIF1A, TOP1, STAT1, MLLT1, HMGA1, MIF4GD, ZNF362, LMNA, SEC16B, PTPA, ZNF592, SFPQ, MECP2, PCK1, ZBTB16, GSPT1, MNX1, CRY2, KANK2, RPL7, ZNF618, AXIN1, G6PC1, TNFSF13, CTH, SOX8, NFE2L3, TSKU, CA9, RPLP0, MTA2, MAVS, SMARCD3, MAP2K3, EXOSC5, RNF25, KAT5, POLD1, SETD7, VARS2, FZD5, RALY, SIX3, TRIM38, STK16, EIF5, UBAP2, SRSF9, U2AF2, BCAR1, ZNF208, H2AC6, KDM6A, TFAM, GPRC5C, EIF2AK3, MKNK2, ZMIZ2, HINT1, PBX1, ZNF667, RB1CC1, CDX2, USP16, MPV17L2, ATP6AP2, MYBBP1A, CCNE1, SCYL1, DOT1L, TAF8, ESR1, JUN, MTA1, LEPR, ZNF785, POU2AF1, PNRC1, SMARCD1, TRAF7, MED25, MAF1, NCOA2, TRADD, ZBTB3, PLA2G10, SORBS3, ETS1, TRIM24, OTX1, ZBED6, GMCL1, POLR2H, PTGES2, CDH13, XRCC6, NKX6-1, FBXW11, OLIG1, MAN2B1, RNF40, RAF1, ZNF837, PRKCSH, MYC, CILK1, SMG5, RNF41, MAML1, CAMKK2, DAXX, USP21, ZNF444, ONECUT1, NFKBIB, SPRED2, NR2F6, MED22, RPS2, CTDSP1, SLC9A1, TOB2, TICAM1, ZNF768, RGS2, ZNF865, THRAP3, CTNND1, CDK9, CHMP1A, ZNF213, HGS, OVOL1, LBH, CRIP1, EDC3, MTG1, SMARCA2, CDC37, DDX6, ERP29, CHD8, CAMTA1, SRPK1, ZNF420, F12, EGLN2, TGIF2, KHSRP, WDR5, NPAS2, PDPK1, MACC1, E2F3, ZNF511, ZNF611, ZNF597, NME2, EGFR, HES6, HAMP, NR5A2, ZNF676, PRR13, TCEA3, MGRN1, IRAK1, BCL6, EIF4G1, RBM8A, MN1, NACC1, MKKS, HSF1, FKBP8, HMG20B, C4A, WWC1, CAMK1, MRTFB, NOP2, ZBTB22, PINK1, ZFP36, HNRNPA0, TAF6, ARRB2, RBPJ, LGR4, ILK, SAMHD1, ATP2B4, EEF2, HIRA, ZBTB45, HMGXB3, ZNF324, NSD3, TADA3, RPL9, SAV1, ZNF215, TRIM11, IREB2, CHEK2, ZNF460, SUB1, SMARCB1, ZNF655, TRIM8, ZBTB7A, ORC1, MAP3K5, PFDN1, TAF11, TEAD4, CD4, PAWR, NEDD4L, PROX1, SNRPA, PIWIL4, NFKB2, SETD1B, TCF7L1, CTIF, H1-2, CEBPD, MORF4L1, C6, SAFB2, PSMB10, TSPAN8, FRMD8, ZSCAN21, CDC6, ZNF598, KLF6, SIRT6, EIF2AK4, ZFHX3, MED12, FGF10, HSBP1, OTUD7B, PARP10, TRABD, RNH1, CELSR2, IFI16, NOSTRIN, RLIM, PIM1, RAB27A, POU6F2, BUD23, ZNF524, ZNF710, INO80E, ZNF205, PIR, BAP1, IRF5, TET2, RBX1, CAMK1D, BHLHA15, GTF2IRD1, MNT, HNRNPAB, LANCL2, SCRT2, PRCC, NOS1, ZNF629, MRTFA, MEGF8, MYBL2, LSM14A, ERCC3, NAA60, ZNF440, C5, PKIG, MET, CAST, CEBPG, ATF5, POFUT1, BCL3, CEBPA, GATC, RBM39, CRTC2, PRKD2, CBX4, MBTD1, TRIB2, ZNF513, PPRC1, RBM15B, IRF6, HNRNPUL1, SNAPC5, UBXN2A, NFIA, MED15, SMAD6, S1PR1, NFKBIL1, POLDIP3, TIPARP, CTNNBIP1, MED10, SUPT5H, GREM2, IRF7, ZNF775, DNAJC2, GTF2H4, REL, RHOG, E2F1, TFPT, DNTTIP1, PRKDC, HCFC1, KDM2A, PRDM16, EBF1, ZNF219, HNRNPR, TNFRSF1B, F2RL1, IGF2, NR2F2, SMYD3, SCRT1, EP300, TNIP2, POM121, NFXL1, DDX11, SIRT7, YAP1, LTF, TARBP2, TCF3, NFYC, RUVBL2, DNM2, PTK2B, RTF1, TCF19, ZXDB, STRAP, MED31, ZNF704, RBPMS2, SNRNP70, MKNK1, TAF15, ATF3, KDM5C, FZD2, HOXB2, MNAT1, SCAP, FABP4, ZBTB26, F2

Column: 13059_2019_1713_MOESM2_ESM.xlsx-PageRank_DN-Unnamed_17
Caption: regulatory changes that are invisible to current analytical approaches. Thus, we generated healthy and T**2**  MSigDB enrichments for gene sets with altered centrality. (XLSX 14300 kb)
Genes (401): MACROH2A2, ZMIZ2, EIF2AK4, WWC1, SCRT2, S1PR1, STK16, ZNF513, ZNF444, REL, POU6F2, RBPJ, MTA1, ZNF618, NFYC, PINK1, CAMTA1, STRAP, THRAP3, DAXX, CHMP1A, PTPN22, PATZ1, TRIM62, GTF3C1, PDPK1, TARBP2, PAWR, PKIG, POLDIP3, NUP85, SNAPC5, CC2D1A, SF3B4, TCEA3, MPV17L2, KDM2A, MNAT1, ZNF219, TRABD, NR2F6, LBH, NFIA, RNF40, PIM1, CILK1, TNFRSF1B, CIC, TRIM11, MEGF8, SFPQ, ESR1, RNF41, HSBP1, SNRPA, ZBTB7A, PARP10, MIF4GD, NFKB2, LEPR, DNTTIP1, TAF15, PLA2G1B, GREM2, E2F1, E2F3, SMARCB1, EP300, MECP2, OTX1, GATC, SMAD6, MORF4L1, KANK2, ZNF205, SRSF9, SRPK1, CDC34, TRIB2, MAF1, CDC37, SMG5, HMG20B, CBX4, RTF1, SRCAP, HSF1, LEFTY1, ZNF311, ZNF768, TRIM8, RBX1, EMSY, OTUD7B, YAP1, NEDD4L, MBTD1, EEF2, PIWIL2, MED25, GSPT1, ZBTB26, HAMP, ZNF362, CSDC2, CTH, HIF1A, PTGES2, RPS2, POM121, MGRN1, CRY2, SALL2, KLF6, IRF6, ZFHX3, RPL7, NFE2L3, CEBPG, EPOP, ZSCAN21, TADA3, MAVS, CA9, ZNF611, HNRNPA0, DDX11, PTK2B, CHD8, MICAL2, H1-2, USP16, ZXDB, SMAD1, TAF8, RBPMS2, TFAM, SCRT1, INO80E, ELAVL1, VARS2, EXOSC5, BUD23, IRF7, RBM39, RNF25, CDK9, BCL3, RPLP0, UBXN2A, SLC9A1, CELSR2, CCNE1, ZFP36, ONECUT1, RPL39, RALY, BHLHA15, WDR5, TNIP2, TRADD, CDX2, MRTFA, CTDSP1, PRDM16, ATP2B4, PNRC1, POLD1, ERF, RUVBL2, RB1CC1, ERCC3, TIPARP, CTNND1, ZBTB45, CAMK1D, SCYL1, BCAR1, NCOA2, DAPK3, LANCL2, PSMB10, EGLN2, IGF2, TICAM1, CTNNBIP1, ZNF597, SIRT7, SUB1, NOSTRIN, PTPA, SMO, ZNF524, FZD5, ZNF704, FKBP8, SEC16B, RBM8A, HOXB2, ZNF775, RAB27A, PRKD2, SMARCD3, PIWIL4, IFI16, HINT1, NPNT, MAP3K5, MED22, SCAP, KIAA1958, SORBS3, BCL6, ILK, H2AC6, TFE3, SETD1B, TRAF7, HES6, MNT, MTA2, TRIM24, F2, RPS6KB2, ZNF785, SMARCD1, ZBTB16, ATF3, HGS, NFKBIB, EIF2AK3, MET, DOT1L, KHSRP, FZD2, HNRNPUL1, IRAK1, MKNK1, TSKU, CCNH, CRIP1, TEAD4, MED31, PPRC1, DDX6, TFPT, MAP2K3, ZNF511, SOX8, MED15, ZNF324, ZBTB22, EDC3, IRF5, INPPL1, EEFSEC, TCF19, BRD2, EIF4G1, PROX1, PRKDC, UBAP2, U2AF2, TAF11, RHOG, LSM14A, HCFC1, SSB, SETD7, ZNF208, ZNF215, NR2F2, MACC1, C6, ETS1, PFDN1, SAMHD1, PLA2G10, GTF2H4, F12, TBL1Y, XRCC6, SMARCA2, ZNF667, CEBPA, NOP2, AXIN1, MNX1, TCEAL4, EGFR, CD4, MLLT1, SAV1, VTN, KDM5C, TSPAN8, NFXL1, ZNF655, MAN2B1, NPAS2, CAST, ZNF213, RPL9, RNH1, RAF1, ZBTB3, ATF5, NACC1, MED10, SATB1, CDC6, NOS1, ZNF460, ORC1, PCK1, SPRED2, CAMK1, PRCC, OVOL1, PIR, STAT1, POFUT1, NKX6-1, C5, MED1, POU2AF1, ELP1, MYBL2, CRTC2, RBM14, DNM2, HNRNPR, ZNF865, ZNF710, TCF7L1, RGS2, EBF1, ITGA6, MTG1, FABP4, HNRNPAB, EIF5, JUN, BCL6B, ZNF629, KDM6A, LTF, GTF2IRD1, CAMKK2, TNFSF13, MAML1, SUPT5H, NR5A2, TARS2, GPRC5C, NME2, F2RL1, ZNF592, NFKBIL1, MRTFB, RBM15B, USP21, LMNA, TOB2, PBX1, MYC, ZNF664, P2RY1, NSD3, TCF3, SIRT6, PRKCSH, MYBBP1A, KAT5, CLPTM1, HIRA, TAF6, MN1, TRIM38, TET2, ERP29, G6PC1, SNRNP70, MKKS, TP53INP1, TOP1, SIX3, RLIM, SMYD3, HMGA1, LGR4, TGIF2, CHEK2, MKNK2, POLR2H, MED12, NAA60, FBXW11, C4A, SAFB2, FGF10

Column: 13059_2019_1713_MOESM2_ESM.xlsx-PageRank_DN-Unnamed_18
Caption: regulatory changes that are invisible to current analytical approaches. Thus, we generated healthy and T**2**  MSigDB enrichments for gene sets with altered centrality. (XLSX 14300 kb)
Genes (382): SRSF9, KANK2, PTGES2, MYBBP1A, KAT5, NR2F6, MED25, ZNF215, PRKCSH, TOB2, ESR1, MKNK2, RBM15B, G6PC1, TFPT, MEGF8, TADA3, OTUD7B, ZNF768, SUPT5H, SAMHD1, SNAPC5, HCFC1, MACC1, RNF41, LSM14A, RHOG, ZNF219, TRADD, EEFSEC, ZNF597, TFAM, INPPL1, SATB1, ETS1, MTA1, INO80E, SIX3, TBL1Y, NUP85, RPS2, PTPN22, WWC1, NOP2, CHEK2, IFI16, ZMIZ2, SMYD3, RPL7, ZNF208, ZNF655, SMO, FBXW11, ZNF598, TRIM38, GSPT1, SCRT2, CBX4, CEBPA, ORC1, RBM8A, CDK9, USP16, SCRT1, SPRED2, REL, ZBTB26, C5, ZNF420, IREB2, ZNF664, ERP29, POFUT1, MAP2K3, MET, PRR13, FZD5, BCL6, DNM2, MNT, RBPJ, TAF8, PLA2G1B, HOXB2, C4A, SEC16B, TSKU, HIRA, ONECUT1, LMNA, FZD2, MYC, MAP3K5, LGR4, RAB27A, NCOA2, PIWIL2, EDC3, TCF7L1, KDM5C, PCK1, MACROH2A2, IRF6, CDC6, ZNF676, ZBTB7A, OTX1, MICAL2, TNFRSF1B, ZFP36, GTF2IRD1, HNRNPA0, RALY, PTK2B, TNIP2, PPRC1, MAF1, SCYL1, POU2AF1, RPLP0, ZFHX3, MAVS, ZNF213, EIF2AK3, PAWR, POM121, ZNF592, MED10, NEDD4L, CEBPG, BHLHA15, AXIN1, TICAM1, NFE2L3, CAMTA1, BRD2, ZXDB, TRIM8, CHD8, PIM1, ZNF611, KLF6, NR5A2, TRIM11, GTF3C1, POLD1, TCF19, SMARCA2, RGS2, DNTTIP1, STAT1, SAV1, POLDIP3, TRAF7, LANCL2, UBXN2A, RLIM, UBAP2, E2F3, STK16, ZNF444, ELAVL1, PRKDC, PINK1, YAP1, EEF2, NFKBIL1, CAMK1D, SETD7, CCNE1, ZNF785, DDX6, BCAR1, KDM2A, EGFR, TGIF2, USP21, ZBTB16, MED31, C6, ATF5, SMG5, TARBP2, RBX1, NME2, GPRC5C, EBF1, CILK1, MLLT1, OVOL1, RNF25, WDR5, SF3B4, JUN, TNFSF13, ZBED6, CD4, NFYC, TARS2, CEBPD, PRDM16, NFIA, RNH1, CCNH, TET2, CC2D1A, SIRT7, HMGA1, CDH13, RPS6KB2, TCEA3, MKKS, NFKB2, MAML1, SALL2, HMG20B, SAFB2, PRCC, MN1, PNRC1, F2, PFDN1, ZNF865, TIPARP, RUVBL2, XRCC6, EP300, CHMP1A, FGF10, CAMK1, KDM6A, IGF2, PATZ1, NOS1, ELP1, PDPK1, MTG1, TCEAL4, MRTFB, HIF1A, CELSR2, RBPMS2, PBX1, ERF, F2RL1, SNRNP70, TAF15, NFKBIB, NPAS2, POLR2H, CSDC2, NSD3, SUB1, HNRNPUL1, HNRNPR, ERCC3, SRPK1, RBM39, HGS, PARP10, ZNF324, NOSTRIN, NR2F2, MRTFA, ITGA6, NKX6-1, TRIB2, SMAD6, H2AC6, DNAJC2, FRMD8, MECP2, RBM14, SETD1B, ZNF710, PKIG, GREM2, THRAP3, ZNF362, LEPR, IRF5, CRY2, ILK, IRF7, SMARCD3, LBH, CTDSP1, KHSRP, TFE3, FABP4, U2AF2, P2RY1, EXOSC5, LTF, RTF1, MED12, SRCAP, FKBP8, IRAK1, HSBP1, MED1, TAF6, SLC9A1, BCL3, MIF4GD, ZNF775, SCAP, TRIM62, SORBS3, ZSCAN21, MKNK1, PLA2G10, GMEB2, H1-2, ZNF618, DAPK3, PROX1, SMARCD1, RAF1, NAA60, TEAD4, CDX2, NPNT, CDC34, ZNF667, ZNF524, RB1CC1, ZNF460, MTA2, SSB, S1PR1, MED22, MYBL2, HNRNPAB, TRIM24, CTIF, RNF40, PSMB10, CDC37, MNAT1, ZBTB22, HAMP, MBTD1, ZNF205, E2F1, BUD23, CTH, ZNF629, TCF3, TP53INP1, TRABD, EIF2AK4, SNRPA, EGLN2, TAF11, CTNND1, MAN2B1, SMAD1, PIR, DDX11, VTN, PTPA, SMARCB1, ZNF704, POU6F2, TSPAN8, SFPQ, RPL39, TOP1, ZNF513, EIF5, SOX8, RPL9, DAXX, STRAP, ZBTB45, NACC1, EIF4G1, CRTC2, PRKD2, GATC, CRIP1

Column: 13059_2019_1713_MOESM2_ESM.xlsx-PageRank_DN-Unnamed_19
Caption: regulatory changes that are invisible to current analytical approaches. Thus, we generated healthy and T**2**  MSigDB enrichments for gene sets with altered centrality. (XLSX 14300 kb)
Genes (372): RHOG, NFYC, ZBTB22, NFKBIL1, ZNF629, SMARCA2, BCL6, NOSTRIN, SUPT5H, HOXB2, CTNNBIP1, REL, TEAD4, MTA1, STAT1, GTF2H4, ILK, RPL7, LGR4, CD4, MAN2B1, G6PC1, DAXX, KANK2, EIF2AK3, RBX1, TRIB2, PAWR, LEFTY1, GMCL1, TRADD, POLR2H, SALL2, TRIM38, SETD1B, RB1CC1, ZNF710, TNFSF13, HNRNPR, ITGA6, MYC, PDPK1, MKNK2, TRABD, MEGF8, PIM1, SOX8, ZNF655, TADA3, DDX6, PFDN1, TFE3, DNM2, TOB2, ZNF444, RBM39, GTF2IRD1, SNRPA, LSM14A, TFAM, TET2, CDC37, TCF19, ESR1, MNT, SNRNP70, MAVS, PATZ1, TSPAN8, SLC9A1, RNH1, TARS2, EEFSEC, CAST, EIF2AK4, NPAS2, MED31, NAA60, PPRC1, HNRNPA0, CLPTM1, NFIA, RNF41, ZFHX3, ZNF775, SEC16B, NUP85, PARP10, SMAD1, NFKBIB, SCRT2, ZNF667, JUN, INO80E, VTN, LTF, KIAA1958, HSBP1, LMNA, FLII, PRKD2, MBTD1, KDM6A, ZNF704, FABP4, ZBTB45, GREM2, E2F3, USP16, MET, TARBP2, TCF7L1, CC2D1A, ZMIZ2, RAB27A, RPLP0, ZNF785, EBF1, KLF6, PLA2G1B, RPL9, NOS1, TRIM11, SMO, TRAF7, EIF5, POLDIP3, PLA2G10, BCL3, PTK2B, HNRNPUL1, MKKS, CDC6, FBXW11, TFPT, MICAL2, ZNF618, HIRA, PTPA, MRTFB, TCEA3, SETD7, ZNF664, HGS, TRIM8, PINK1, KDM2A, PTGES2, H2AC6, EMSY, SMARCD1, FKBP8, RBM8A, OTX1, PRCC, SCAP, LANCL2, CDX2, DNAJC2, TNFRSF1B, IREB2, EGFR, HSF1, RNF25, INPPL1, TGIF2, MYBL2, MED12, HAMP, DAPK3, GTF3C1, NSD3, RALY, PTPN22, PRR13, MLLT1, ZNF598, ZSCAN21, RPS6KB2, RGS2, ETS1, PRKCSH, TRIM62, HCFC1, MGRN1, RPS2, FGF10, WWC1, CTIF, CTNND1, ERCC3, NME2, WDR5, ZBTB16, RLIM, CHMP1A, IRF7, TIPARP, TCEAL4, ZFP36, PRDM16, SATB1, HINT1, SRPK1, P2RY1, LEPR, CDC34, PKIG, OTUD7B, CCNE1, PSMB10, PRKDC, CEBPA, TAF15, SIX3, RUVBL2, F2RL1, EIF4G1, MECP2, PNRC1, PIWIL2, RNF40, NACC1, NR5A2, TAF8, SFPQ, CEBPG, SMG5, ZNF324, S1PR1, U2AF2, ZBED6, ZNF219, SAV1, TBL1Y, TOP1, SAFB2, SIRT6, MIF4GD, MAML1, E2F1, IRAK1, EP300, USP21, CHEK2, CRY2, ORC1, MAP2K3, TRIM24, CAMK1D, MACC1, GPRC5C, HMG20B, ZNF592, MTA2, SORBS3, CIC, ZNF420, EXOSC5, POM121, MACROH2A2, NR2F6, CILK1, ZXDB, TNIP2, ZBTB26, NCOA2, F2, CRTC2, PCK1, FZD5, NR2F2, TAF11, KHSRP, SAMHD1, MED22, MAP3K5, BUD23, ZNF460, CCNH, KDM5C, MRTFA, SMARCB1, MED1, SNAPC5, ZNF524, PBX1, BCAR1, GMEB2, MORF4L1, ZNF597, POLD1, SPRED2, CDH13, IFI16, EEF2, THRAP3, LBH, POFUT1, MTG1, TAF6, KAT5, ZNF513, NFXL1, NPNT, ZBTB7A, SUB1, HMGA1, RTF1, IGF2, ZNF208, POU2AF1, FZD2, SSB, PIR, RAF1, H1-2, OVOL1, YAP1, C5, GATC, IRF5, SMARCD3, NOP2, HIF1A, TCF3, ZNF215, ELAVL1, SMAD6, RBM15B, SRSF9, ZNF768, TSKU, ZNF362, STRAP, CA9, DDX11, STK16, MYBBP1A, MKNK1, MED15, NEDD4L, RPL39, TICAM1, MNAT1, TP53INP1, VARS2, GSPT1, CDK9, MED10, POU6F2, CTH, HNRNPAB, CRIP1, RBPJ, ONECUT1, SF3B4, NKX6-1, SIRT7, NFKB2, SRCAP, XRCC6, ZNF213, SCRT1, ERF, ZNF205, NFE2L3, RBM14, MNX1, PROX1, CAMK1, SMYD3

Column: 13059_2019_1713_MOESM2_ESM.xlsx-PageRank_DN-Unnamed_20
Caption: regulatory changes that are invisible to current analytical approaches. Thus, we generated healthy and T**2**  MSigDB enrichments for gene sets with altered centrality. (XLSX 14300 kb)
Genes (345): NPAS2, HMG20B, POU6F2, MED15, NKX6-1, TRAF7, ZMIZ2, P2RY1, TRIM11, RBPMS2, SNAPC5, SIX3, TP53INP1, GSPT1, PRDM16, MKKS, U2AF2, TRIM8, CEBPD, OTUD7B, EGFR, SMARCD3, SFPQ, STRAP, LEPR, STK16, RPL9, INPPL1, PTPA, PIWIL4, PINK1, EBF1, MGRN1, EIF2AK4, TCF7L1, MYC, PTPN22, HAMP, ZNF785, RNF25, RBM14, PIWIL2, POFUT1, ZNF865, KLF6, TEAD4, PIR, G6PC1, RAB27A, FLII, PLA2G1B, TNIP2, LMNA, TRIB2, TFAM, CAMKK2, GTF2H4, ZNF667, VTN, CHMP1A, MAML1, ONECUT1, XRCC6, CDK9, STAT1, MACROH2A2, POLD1, DAXX, TNFSF13, FGF10, LEFTY1, MYBL2, TCEAL4, SRCAP, RNF41, MNAT1, USP16, PROX1, PRKDC, MKNK2, SEC16B, SNRPA, DDX6, ZSCAN21, ZNF213, SALL2, MICAL2, OVOL1, NSD3, POLDIP3, HNRNPR, DOT1L, MTA1, SMG5, POLR2H, ZNF597, NOS1, MED1, RNH1, MYBBP1A, JUN, TFPT, CHEK2, PATZ1, SMO, DNTTIP1, ERCC3, IRF6, SRSF9, WWC1, RBM39, INO80E, NR5A2, IFI16, OTX1, RBPJ, F2, CDH13, VARS2, HOXB2, MED12, PRKD2, TCF19, TAF8, RTF1, RHOG, SMARCB1, SNRNP70, CDC6, YAP1, CAMK1, SAMHD1, PKIG, EIF2AK3, PAWR, BUD23, TCF3, HSBP1, ZBTB26, CRTC2, LBH, RBX1, CELSR2, POM121, EP300, CRY2, ERP29, HNRNPAB, FZD5, CILK1, ERF, RPL39, EGLN2, RLIM, HMGA1, TRADD, NUP85, TSPAN8, NFKBIL1, PDPK1, NR2F6, MNX1, THRAP3, DNM2, NME2, ETS1, RALY, TET2, RB1CC1, PCK1, ZFP36, POU2AF1, ZNF460, CBX4, MLLT1, SCYL1, SF3B4, FBXW11, ZNF513, TOB2, FZD2, NFIA, SMYD3, PRCC, DNAJC2, KAT5, CTDSP1, RAF1, BHLHA15, NEDD4L, SMAD6, C6, H1-2, RBM8A, TAF6, ZNF444, MAVS, SOX8, ZNF598, ZXDB, RNF40, TRIM38, NPNT, TNFRSF1B, CDC34, SMARCD1, MRTFA, NOP2, GPRC5C, RPLP0, SAFB2, TFE3, IGF2, SPRED2, NFKBIB, PBX1, SMAD1, ZFHX3, ZNF215, CTH, ZNF768, ZBTB16, CCNH, HSF1, ELP1, TAF11, DAPK3, KHSRP, GMCL1, SAV1, NFXL1, TICAM1, NAA60, LTF, NACC1, MKNK1, ILK, LSM14A, ZBTB7A, MED25, ZNF629, IRF5, WDR5, CTNNBIP1, MED31, NFYC, CD4, MAP2K3, PNRC1, TGIF2, CAMK1D, BCL6B, ZBTB22, TSKU, FABP4, EXOSC5, NFKB2, EIF5, CEBPG, HNRNPUL1, IRAK1, SIRT7, NFE2L3, ZNF362, FKBP8, MNT, MIF4GD, RPS2, RPL7, MAN2B1, KANK2, UBXN2A, LGR4, CEBPA, NR2F2, RUVBL2, F2RL1, ITGA6, TRIM24, PTGES2, MAP3K5, RPS6KB2, SCAP, MEGF8, NCOA2, MET, SLC9A1, ZNF655, RGS2, GTF3C1, SRPK1, ZNF420, E2F1, PIM1, CCNE1, HIF1A, BCL3, ZNF440, TADA3, CTNND1, EIF4G1, SATB1, ZNF592, USP21, ESR1, PPRC1, TIPARP, IREB2, REL, PTK2B, SCRT2, SUPT5H, S1PR1, TAF15, IRF7, MBTD1, ZNF710, BCL6, PLA2G10, F12, SSB, CDX2, ZNF205, DDX11, SMARCA2, EEF2, ORC1, ZNF524, KDM6A, TARBP2, CDC37, HCFC1, PSMB10, MORF4L1, SETD1B, RBM15B, UBAP2, MECP2, FRMD8, ZNF704, SORBS3, HGS, TOP1, KDM5C, MN1

Column: 13059_2019_1713_MOESM2_ESM.xlsx-PageRank_DN-Unnamed_21
Caption: regulatory changes that are invisible to current analytical approaches. Thus, we generated healthy and T**2**  MSigDB enrichments for gene sets with altered centrality. (XLSX 14300 kb)
Genes (329): SCAP, OTX1, ZNF213, MTA2, ZBED6, PDPK1, VTN, UBAP2, RAB27A, CRY2, ZNF524, ILK, NFIA, RB1CC1, IFI16, PRKCSH, G6PC1, TBL1Y, TSPAN8, BCL6, SFPQ, TRIM11, CTDSP1, RUVBL2, S1PR1, ZNF219, SMARCB1, TEAD4, MKNK1, E2F1, RPLP0, ZNF513, ZNF768, F12, RNF40, YAP1, MET, ZNF598, SUB1, MN1, CDX2, TIPARP, EIF5, SRCAP, LMNA, CEBPG, ELAVL1, IRF6, PRKD2, POU2AF1, NKX6-1, CCNE1, EDC3, EP300, SORBS3, ELP1, RGS2, RPS6KB2, DNM2, EGFR, BCL6B, F2, TET2, TAF11, TOP1, TRABD, HSBP1, FZD5, MNAT1, PIM1, RPL9, CAMKK2, RPL7, FABP4, TP53INP1, MNT, OTUD7B, SF3B4, MED25, CRIP1, CAMK1, MRTFB, SETD1B, NFKBIL1, TAF8, SMG5, ZNF775, SIRT7, HSF1, IRF5, MED10, TRIB2, CSDC2, UBXN2A, HMGA1, TFPT, TARBP2, SMO, HES6, EIF4G1, CILK1, PNRC1, ZNF785, MYBL2, ZNF710, NUP85, PLA2G1B, U2AF2, MKKS, ZBTB7A, ZBTB45, SLC9A1, TFE3, RNF25, ORC1, SCRT2, SMAD6, RPL39, GPRC5C, CTNND1, SIRT6, TCEAL4, PRKDC, MBTD1, PRR13, MICAL2, MAF1, ONECUT1, ZMIZ2, NPNT, GMEB2, LGR4, SRSF9, STAT1, PARP10, MECP2, ZBTB22, MAVS, ERF, TCF7L1, PTPA, LTF, HCFC1, ZSCAN21, TSKU, PTGES2, CDC34, RNF41, CAMK1D, KDM6A, IRAK1, RALY, MTA1, CDC6, PAWR, USP16, STRAP, NR2F6, SATB1, SRPK1, NR2F2, INPPL1, ZXDB, TNFRSF1B, EEF2, KHSRP, SAV1, SETD7, LSM14A, PBX1, TRIM38, TRADD, NR5A2, PPRC1, MED15, DAPK3, ESR1, PIR, CDK9, MGRN1, MACROH2A2, SMAD1, WWC1, NOS1, ERCC3, SEC16B, HNRNPA0, MKNK2, KDM2A, NEDD4L, KANK2, SNRNP70, MED12, EIF2AK4, ZFHX3, XRCC6, TADA3, NACC1, PCK1, NFKB2, ZBTB16, HINT1, TGIF2, ITGA6, PROX1, OVOL1, CDH13, TICAM1, MPV17L2, CIC, CHEK2, ZNF597, GSPT1, IGF2, NME2, PTK2B, RBPJ, POM121, CTNNBIP1, RTF1, MED31, PIWIL2, EIF2AK3, KLF6, HGS, ZFP36, TOB2, SNRPA, RBX1, HNRNPR, NAA60, DAXX, MAP3K5, RAF1, SPRED2, SCYL1, FLII, MYC, TNIP2, ZBTB3, DNAJC2, ERP29, RBM14, KAT5, POLD1, HIF1A, TFAM, RBM39, CEBPA, TRIM8, E2F3, SAFB2, TCEA3, POLR2H, POFUT1, GMCL1, USP21, PINK1, GTF2H4, CBX4, VARS2, C6, MYBBP1A, WDR5, MED1, HIRA, MEGF8, PRDM16, MAN2B1, EXOSC5, RLIM, TCF19, P2RY1, PATZ1, ZNF362, SIX3, NFKBIB, FGF10, RHOG, HNRNPAB, PLA2G10, SOX8, TAF15, ZNF215, ZNF205, MTG1, TNFSF13, ZNF655, NSD3, FZD2, ZNF629, THRAP3, SAMHD1, NPAS2, DDX11, SMARCA2, MORF4L1, HOXB2, REL, CDC37, SUPT5H, MAP2K3, TRIM62, NOP2, NFYC, SSB, RBM8A, ZNF704, SALL2, RBM15B, F2RL1, TRIM24, PTPN22, MAML1, TCF3, TAF6, ETS1, ZBTB26, GTF3C1, CTH, CD4, RPS2, MRTFA, IRF7, FKBP8, PSMB10, RNH1, JUN, SMARCD3

Column: 13059_2019_1713_MOESM2_ESM.xlsx-PageRank_DN-Unnamed_22
Caption: regulatory changes that are invisible to current analytical approaches. Thus, we generated healthy and T**2**  MSigDB enrichments for gene sets with altered centrality. (XLSX 14300 kb)
Genes (313): POLR2H, NACC1, MIF4GD, SLC9A1, SPRED2, ERP29, NR5A2, SMAD6, KLF6, ZNF710, SUPT5H, NFKBIB, PDPK1, HSF1, ONECUT1, TRIB2, TRIM38, HIF1A, PARP10, MBTD1, RPL39, TRIM11, NR2F6, P2RY1, EDC3, SAV1, IRAK1, MTA1, SIRT7, DNM2, EGFR, PFDN1, SNAPC5, RPL9, RPLP0, CTNNBIP1, PSMB10, ZNF598, HOXB2, F2RL1, PNRC1, YAP1, ZNF704, SETD7, ZNF324, KDM2A, SMARCD1, S1PR1, TARBP2, TOP1, WDR5, NCOA2, NME2, TOB2, ZNF592, MAF1, PRCC, SIRT6, PCK1, KDM6A, CDK9, FGF10, JUN, MED15, ILK, MICAL2, VARS2, TICAM1, MPV17L2, HGS, ITGA6, MED22, PINK1, RALY, ZNF215, HNRNPAB, NSD3, PTGES2, XRCC6, ZBTB7A, POLD1, ZNF362, ZNF440, CDX2, RBPJ, ZNF219, MGRN1, GTF2IRD1, RBM8A, E2F3, SFPQ, MKKS, FBXW11, LEPR, KDM5C, TSPAN8, CEBPD, LTF, SCAP, WWC1, SNRNP70, VTN, PKIG, PIM1, SMARCD3, NR2F2, IRF5, RBX1, SMO, ZXDB, PPRC1, ZMIZ2, GPRC5C, GTF3C1, RUVBL2, MKNK2, SMG5, TRIM8, MAN2B1, MYBBP1A, NOS1, MED12, HES6, RBPMS2, MNX1, SAMHD1, REL, SRPK1, NFYC, ZFP36, PLA2G10, TNIP2, PAWR, OTUD7B, MORF4L1, NKX6-1, HAMP, NPAS2, NUP85, RNF41, FZD5, INPPL1, PROX1, IRF6, HNRNPR, RGS2, GSPT1, ETS1, G6PC1, GATC, LANCL2, DAPK3, ERCC3, TFE3, TP53INP1, CCNE1, MLLT1, PBX1, HCFC1, F2, RBM15B, MED1, EIF4G1, CCNH, EIF2AK3, ZNF213, TBL1Y, STAT1, ZNF667, PRKDC, CHMP1A, SF3B4, MRTFA, SNRPA, ZNF513, UBXN2A, TGIF2, IFI16, EGLN2, TRIM62, MRTFB, OVOL1, ZBTB16, CELSR2, EXOSC5, DDX11, EP300, RBM39, TAF8, CD4, DAXX, RLIM, U2AF2, MNT, HNRNPUL1, RHOG, USP21, SMARCB1, RAB27A, BHLHA15, CBX4, TAF11, PLA2G1B, ZNF205, MYBL2, CEBPA, RBM14, ZNF444, MEGF8, RTF1, RPS6KB2, SMARCA2, SATB1, HIRA, IGF2, PTPN22, ESR1, HNRNPA0, IRF7, HMGA1, TIPARP, TNFRSF1B, ZNF775, ZNF768, ZNF611, RPL7, TSKU, PTK2B, MN1, NFKBIL1, RPS2, MNAT1, BUD23, ELP1, PIR, NEDD4L, INO80E, EBF1, MED25, SMYD3, SRCAP, NFKB2, STRAP, LSM14A, THRAP3, CAMK1, MAP2K3, POFUT1, MECP2, SMAD1, CDH13, TCF3, ORC1, FRMD8, KHSRP, SSB, ZNF460, CILK1, DNTTIP1, SRSF9, SCRT2, TET2, PRKCSH, MYC, E2F1, NFE2L3, PRKD2, SALL2, USP16, TRIM24, HINT1, TNFSF13, GTF2H4, MACROH2A2, HSBP1, PIWIL2, PATZ1, CC2D1A, EEF2, SIX3, MED31, ZNF629, ELAVL1, CTDSP1, FZD2, ZNF785, CEBPG, TADA3, ZNF664, RB1CC1, TAF6, LMNA, OLIG1, ZNF511, ZBTB22, ZFHX3, NFIA, LGR4, DDX6, KAT5, PRDM16, RNF40, SEC16B, NAA60, SAFB2, EIF2AK4, TCF7L1, CAMK1D, LEFTY1, MET, ZNF597, MAP3K5, RAF1

Column: 13059_2019_1713_MOESM2_ESM.xlsx-PageRank_DN-Unnamed_23
Caption: regulatory changes that are invisible to current analytical approaches. Thus, we generated healthy and T**2**  MSigDB enrichments for gene sets with altered centrality. (XLSX 14300 kb)
Genes (305): ZNF362, TEAD4, HIRA, SMG5, RGS2, MN1, HNRNPUL1, RALY, CDC6, EGLN2, HMGA1, POU2AF1, USP16, NFYC, E2F1, SETD1B, MNT, ESR1, PTK2B, RBX1, OTUD7B, MNAT1, TCEA3, RAB27A, TCF7L1, SSB, TARS2, MEGF8, WWC1, ZBTB7A, ZNF205, STRAP, XRCC6, SLC9A1, LANCL2, TRADD, ZNF710, YAP1, ZBTB45, MBTD1, RBPMS2, UBXN2A, NFKBIB, PBX1, TSPAN8, STAT1, MTA2, E2F3, RHOG, TRIM38, MYBBP1A, PTPA, TP53INP1, PRDM16, P2RY1, POFUT1, PRKD2, ZSCAN21, LEFTY1, NFIA, PAWR, TRIM11, RUVBL2, GTF2H4, H2AC6, TNFSF13, KDM5C, TNIP2, MED15, CDC34, MRTFA, NSD3, LMNA, SUB1, HSF1, PRR13, TOP1, USP21, TRAF7, TCF19, RBM14, MICAL2, PIWIL2, SRCAP, MED12, ONECUT1, TAF6, TICAM1, MYC, INO80E, MAP2K3, PLA2G1B, ILK, CEBPD, OVOL1, EIF2AK4, CD4, RBPJ, PATZ1, SMARCA2, TRIB2, SRPK1, ZNF215, TOB2, EGFR, BUD23, ORC1, PPRC1, SCAP, TIPARP, ZXDB, S1PR1, ZNF513, IFI16, HAMP, BRD2, HGS, CAMK1D, ZNF511, TRIM8, SAMHD1, EIF5, EIF4G1, EXOSC5, MTG1, NR5A2, SMYD3, NFE2L3, SPRED2, FKBP8, TFAM, EIF2AK3, CEBPA, PIWIL4, NPNT, SEC16B, U2AF2, SRSF9, ZNF213, RAF1, OTX1, PCK1, MAML1, SFPQ, EBF1, MECP2, ZNF704, LGR4, POLR2H, NFKB2, GPRC5C, CHD8, SNRNP70, POU6F2, HNRNPR, REL, HSBP1, ELP1, KHSRP, HIF1A, MORF4L1, SIX3, NME2, MYBL2, ZNF592, CEBPG, PSMB10, HMG20B, MGRN1, PNRC1, POLDIP3, FABP4, ZNF524, RLIM, NAA60, RTF1, NPAS2, RBM39, TCEAL4, PDPK1, NEDD4L, KLF6, F2, SMAD6, RBM15B, SMARCD1, KDM6A, TET2, CAST, NR2F6, NKX6-1, RNF25, KAT5, RB1CC1, TNFRSF1B, HINT1, IRF6, ZNF775, CHEK2, ZNF655, PIM1, SMARCD3, NCOA2, TRABD, DAPK3, CRIP1, NOS1, TAF15, PRKCSH, TGIF2, DNAJC2, NR2F2, IRF7, SNRPA, CILK1, GSPT1, TAF11, VTN, OLIG1, RPS2, PKIG, MET, NUP85, KANK2, F2RL1, JUN, MAP3K5, ZBTB26, ETS1, TADA3, PRKDC, PROX1, TFE3, CRTC2, LSM14A, EEF2, ZNF768, CC2D1A, SCYL1, MRTFB, POLD1, SATB1, CAMKK2, PINK1, DDX6, SMO, IGF2, DNM2, FGF10, PTPN22, HES6, SUPT5H, FBXW11, CDH13, SMAD1, SOX8, ZNF664, TSKU, LTF, RPL9, CLPTM1, ZFHX3, ERCC3, FZD5, CCNH, HNRNPA0, PIR, ZBTB16, POM121, SAFB2, TARBP2, MAVS, RPLP0, TBL1Y, ZFP36, ERP29, INPPL1, G6PC1, HOXB2, NFKBIL1, KDM2A, NOP2, MTA1, IRAK1, HCFC1, STK16, MNX1, TCF3, EP300, MED25, MED31, RBM8A, CTDSP1, H1-2, LEPR, MED1, SAV1, CTNND1, CRY2, ZBTB22, MED10, THRAP3, RPL7, MKKS, MACROH2A2

Column: 13059_2019_1713_MOESM2_ESM.xlsx-PageRank_DN-Unnamed_24
Caption: regulatory changes that are invisible to current analytical approaches. Thus, we generated healthy and T**2**  MSigDB enrichments for gene sets with altered centrality. (XLSX 14300 kb)
Genes (286): ZFP36, RTF1, TICAM1, ZNF362, CLPTM1, PRKDC, SMARCB1, CDK9, UBAP2, ZBTB16, RPLP0, RBM14, TAF8, VTN, TAF11, SIX3, MNT, NFKBIB, NR2F2, ELAVL1, HAMP, INO80E, RGS2, NOSTRIN, POLDIP3, SMO, SORBS3, HMGA1, EEFSEC, STAT1, SAMHD1, SAV1, POLR2H, NFYC, MKNK2, KHSRP, PTPN22, FABP4, NUP85, KDM6A, USP16, SMG5, IRF5, EP300, SRPK1, KLF6, NFKB2, HIRA, PDPK1, SPRED2, RB1CC1, SATB1, SAFB2, CD4, ZNF444, MNX1, ZNF597, ORC1, FBXW11, EIF2AK4, TRADD, TRIB2, HSBP1, CILK1, RPL39, ZNF710, MYBBP1A, ZNF655, MN1, MRTFA, TET2, USP21, NSD3, E2F1, CA9, GTF2H4, TP53INP1, ELP1, TRIM62, OVOL1, RBPJ, MLLT1, SMAD6, CDC6, MED15, HES6, SLC9A1, SFPQ, BUD23, PTGES2, MYC, EGFR, EXOSC5, MKKS, IRF7, PSMB10, GREM2, REL, CDC37, CAMTA1, DAPK3, H2AC6, SMARCD3, TRIM38, CDH13, ONECUT1, LEPR, PATZ1, POU6F2, PRDM16, IFI16, KAT5, POM121, CTH, NEDD4L, NOS1, ERF, TRIM24, CHEK2, TNFRSF1B, SF3B4, PAWR, PARP10, HNRNPUL1, MED1, MET, RHOG, PLA2G10, U2AF2, MYBL2, MAF1, PRKCSH, POLD1, IRAK1, TOP1, MBTD1, SSB, MEGF8, PKIG, TRIM11, IGF2, RNF41, RNF40, NOP2, MAP2K3, RUVBL2, XRCC6, PROX1, SUB1, PLA2G1B, TCF7L1, PIWIL2, MAVS, F2RL1, PIR, ZBTB7A, RALY, RBM8A, RBM15B, SNAPC5, CRIP1, S1PR1, RAB27A, SUPT5H, NR2F6, HCFC1, RAF1, YAP1, TRAF7, KIAA1958, TOB2, NR5A2, ZNF524, HINT1, TBL1Y, TARBP2, ZNF219, MICAL2, MACROH2A2, TCF3, ITGA6, CRY2, MECP2, HSF1, MTG1, CIC, MED12, SIRT7, INPPL1, F2, TIPARP, HGS, LSM14A, PCK1, MTA2, ZFHX3, ERP29, LMNA, RBX1, RPS2, NKX6-1, HNRNPR, TFPT, MED31, TAF15, PBX1, RLIM, DNM2, TEAD4, TFAM, EEF2, RPL9, SMARCD1, SCRT2, CAMKK2, PPRC1, DOT1L, MAN2B1, PNRC1, TRIM8, LTF, FKBP8, SRSF9, RPS6KB2, ZNF618, CBX4, TSPAN8, NFKBIL1, MTA1, FGF10, PINK1, ZNF592, PIM1, TGIF2, SRCAP, ZNF768, ILK, SOX8, SMARCA2, TSKU, MAP3K5, WWC1, TARS2, SIRT6, PRKD2, MED22, TAF6, ZNF513, DAXX, MNAT1, SNRNP70, ZNF311, ESR1, PTK2B, CEBPG, MED25, G6PC1, RBM39, H1-2, SCYL1, PRCC, NPNT, THRAP3, LGR4, FZD5, EIF2AK3, CTDSP1, SMYD3, TNIP2, GSPT1, ZSCAN21, PTPA, NPAS2, SEC16B, JUN, SMAD1, NFIA, NCOA2, UBXN2A, EGLN2, FZD2, HOXB2, ETS1, POFUT1, HIF1A, P2RY1

Column: 13059_2019_1713_MOESM2_ESM.xlsx-PageRank_DN-Unnamed_25
Caption: regulatory changes that are invisible to current analytical approaches. Thus, we generated healthy and T**2**  MSigDB enrichments for gene sets with altered centrality. (XLSX 14300 kb)
Genes (283): IREB2, MNAT1, RPS2, PLA2G10, MNT, EIF2AK4, TGIF2, JUN, TCEA3, SNRPA, SUB1, OTX1, SSB, KDM6A, PKIG, RBPJ, IFI16, ZNF219, TOB2, ZBTB16, DDX6, GTF2H4, PIWIL2, MRTFB, TRIM62, KDM2A, TRIM8, FBXW11, EIF5, RPLP0, HIF1A, TADA3, ZNF598, RB1CC1, NFYC, CTDSP1, HMGXB3, TRIM38, RTF1, THRAP3, MYC, PRCC, EP300, SMG5, SLC9A1, NR5A2, SIX3, DNM2, CDC37, ZNF444, TNIP2, NKX6-1, SMARCA2, PTPN22, SORBS3, SCRT2, IRAK1, U2AF2, RBPMS2, ZNF710, STAT1, ONECUT1, ZFHX3, TSKU, SMARCD3, INPPL1, POLD1, POU2AF1, ZBTB7A, MED1, PARP10, TCEAL4, CAMTA1, TAF8, SETD7, PATZ1, MTA2, TCF19, SAMHD1, NSD3, VARS2, ILK, MN1, CEBPG, WDR5, NFKBIL1, MYBL2, TP53INP1, TRIB2, EXOSC5, DNAJC2, POLR2H, SMAD6, H1-2, POFUT1, TAF15, ELP1, CTNNBIP1, MAVS, TNFSF13, PRKCSH, SRPK1, PBX1, NCOA2, SOX8, MKKS, MED10, TAF6, GSPT1, RNF41, CDC6, PROX1, TNFRSF1B, PIR, HMG20B, SNRNP70, IGF2, RGS2, KANK2, ERF, MAN2B1, CDX2, ZNF205, CILK1, RBM8A, NPAS2, ZFP36, HMGA1, TARBP2, PTK2B, DOT1L, PAWR, PDPK1, RPL7, CDC34, CAMK1, RALY, HCFC1, MAF1, H2AC6, OLIG1, TET2, MED12, EEFSEC, HOXB2, SMAD1, KDM5C, DAXX, RPL9, ERP29, NOS1, NFKB2, LEFTY1, CRTC2, YAP1, PPRC1, PTPA, MAP2K3, TRADD, ZNF362, MLLT1, P2RY1, HINT1, PTGES2, HNRNPAB, TFPT, RBM14, MET, PCK1, ELAVL1, CCNE1, TSPAN8, CTH, RLIM, GPRC5C, USP16, PFDN1, SRSF9, WWC1, PNRC1, NME2, NPNT, ZMIZ2, KAT5, GATC, HSBP1, SMARCD1, EEF2, TBL1Y, TRIM24, RAB27A, ITGA6, FZD2, MTA1, NR2F2, LEPR, EIF2AK3, TCF3, EGFR, SALL2, SMYD3, PRR13, KHSRP, RPS6KB2, ZNF775, IRF7, SIRT6, RUVBL2, MAP3K5, MEGF8, NEDD4L, PLA2G1B, FABP4, REL, NR2F6, F12, LMNA, PINK1, RBM15B, RNF25, MYBBP1A, HNRNPA0, TAF11, RBX1, CDK9, ZNF629, RPL39, SMO, BUD23, TIPARP, PRKD2, KLF6, HIRA, CRY2, SEC16B, PSMB10, EGLN2, ESR1, NOP2, HGS, FGF10, MECP2, RAF1, OVOL1, FZD5, S1PR1, PIM1, SMARCB1, SAFB2, POM121, ZNF524, CHD8, NFE2L3, SATB1, F2RL1, RNF40, TEAD4, XRCC6, IRF6, ZNF768, FKBP8, SPRED2, PIWIL4, ERCC3, ETS1, LTF, SFPQ, MPV17L2, NFIA, MED25, NAA60, ZNF324, E2F3, PRKDC, SUPT5H, TICAM1, POU6F2, MORF4L1, MKNK2, HAMP, STRAP, SCAP, RHOG

Column: 13059_2019_1713_MOESM2_ESM.xlsx-PageRank_DN-Unnamed_26
Caption: regulatory changes that are invisible to current analytical approaches. Thus, we generated healthy and T**2**  MSigDB enrichments for gene sets with altered centrality. (XLSX 14300 kb)
Genes (257): IGF2, CDC6, SAV1, ZNF664, MAP2K3, HNRNPR, THRAP3, H1-2, TAF6, HNRNPUL1, TRIM24, TRIM38, HES6, FGF10, NFE2L3, NR2F2, NFKB2, MEGF8, REL, TCF19, LEPR, OTUD7B, ZNF655, NAA60, POU2AF1, MAVS, SMARCD3, MAP3K5, DNM2, SLC9A1, SIRT7, ZNF710, TCEAL4, ZBTB16, MYBBP1A, PCK1, RNF41, NOS1, TFE3, SSB, RALY, YAP1, PROX1, KDM2A, WDR5, TNFSF13, HMGA1, FLII, MET, SCAP, MTA2, TRAF7, U2AF2, NR5A2, TET2, ERP29, MIF4GD, ZMIZ2, TIPARP, SFPQ, G6PC1, KAT5, PTPN22, RPL39, CILK1, HIF1A, NFIA, ORC1, PIM1, TBL1Y, SPRED2, ONECUT1, TOP1, SMARCB1, POLD1, PRDM16, CCNH, CDK9, SUB1, GPRC5C, TFAM, ITGA6, RPS2, PARP10, GREM2, HSF1, LGR4, ETS1, RAF1, RPL7, PSMB10, USP16, SETD1B, DDX11, MAF1, RPL9, SAMHD1, SIX3, TSPAN8, PNRC1, RBM15B, HMG20B, MTA1, NSD3, MNAT1, SRSF9, HINT1, EIF2AK3, SCRT1, CTH, KLF6, MYC, CHD8, S1PR1, SNRNP70, IFI16, OTX1, MECP2, TAF11, LMNA, ZNF524, ILK, ZNF420, TRIM8, ZFP36, ZNF768, SNAPC5, MYBL2, POFUT1, MKNK1, SMG5, RAB27A, SMAD1, VARS2, POLR2H, UBXN2A, TRIB2, DAPK3, LTF, E2F1, RNF25, PDPK1, EGFR, FZD5, FABP4, EIF4G1, OVOL1, MAN2B1, XRCC6, PLA2G1B, TP53INP1, SIRT6, STRAP, PBX1, CAMTA1, MNT, NCOA2, RPS6KB2, SRPK1, PRKD2, ERCC3, PRKDC, SMAD6, MICAL2, NOP2, TCF7L1, EXOSC5, SATB1, NFKBIB, SEC16B, DNAJC2, STAT1, SOX8, RNH1, EIF2AK4, CTNNBIP1, TGIF2, IRAK1, RBPJ, NUP85, ZNF592, SMO, TSKU, WWC1, TRIM62, ERF, MKKS, NFXL1, GTF3C1, NPAS2, TNIP2, HNRNPAB, F2, PTGES2, GMEB2, MRTFA, IRF5, POLDIP3, PINK1, SMARCA2, PATZ1, ZNF513, TICAM1, PRR13, ELP1, KHSRP, TARBP2, PTK2B, RBM39, RBX1, MORF4L1, SCYL1, F2RL1, PIWIL2, FBXW11, ZBTB7A, NEDD4L, NFYC, NPNT, TARS2, MED12, ZFHX3, CEBPA, EBF1, ESR1, MED1, ELAVL1, RBM14, TCF3, CRTC2, MNX1, TNFRSF1B, EP300, NR2F6, RUVBL2, RB1CC1, PAWR, HMGXB3, HCFC1, TCEA3, ZNF362, KDM6A, SUPT5H, ZNF704, JUN, SMARCD1, SF3B4, KDM5C, SCRT2, CCNE1, PRKCSH, LEFTY1, TRADD, USP21, RGS2, VTN, HIRA
